Paper: PMC13585789 (part 2 of 2)
Source: Rummagene, which extracts columns of genes from supplementary tables. Genes are given as human symbols even where the study used another organism, and not in the table's order.

Column: 44477_2026_48_MOESM2_ESM.xlsx-Table_S3-Table_S3_List_of_all_significant_after_Bonferroni_correction_CSF_pQTLs_in_the_discovery_analysis_27_789_SNPs
Genes (224): NQO2, SLC38A10, CFD, HP, HAPLN1, PCDHGB7, BTD, BST1, FUCA2, ENTPD6, PILRA, COL6A2, GRP, PCSK9, LAMA2, HLA-DPB1, GGH, CD33, PGA4, ST3GAL6, RNH1, CTSF, ADD1, PLXNB2, MSLN, CPAMD8, SMPDL3B, ECM1, ABO, F12, RMDN1, CFHR1, GPNMB, MST1, C1QTNF3, SAA1, EMILIN2, VCAM1, PEBP4, FAM3B, C1S, CRELD1, CTSB, VASN, PRG4, CLN5, CNDP1, LAMC2, EXTL1, PGM1, LAMA4, PAMR1, FUCA1, CLEC3B, THBS4, SPON2, DPT, CST3, CNTN2, DEFB1, SERPINF1, KLK7, HLA-B, DDT, HSP90B1, PROZ, CPVL, SIRPA, SCG3, IL1RAP, VCAN, MMP3, PRSS8, LILRA2, PDGFRB, TMPRSS5, RNASE4, NUCB2, SOD3, NCMAP, PLD4, CD109, TRH, CTSC, FCGR3A, CTSS, CPPED1, CTBS, C16orf89, PAPLN, ARSG, C4A, TMED4, OBP2A, CLUL1, LAMB1, CHI3L2, SRGN, LY75, SCRG1, HRG, FCGR3B, FGFR4, CLEC11A, ZP2, ESD, OSCAR, ADAM28, MMRN2, SLITRK6, GSS, TCN2, COL11A2, AHSG, FAM20C, MANBA, WFIKKN2, DPP7, IFI6, MANSC1, ERAP1, TNFRSF8, LYZ, HLA-DPA1, FCGR2A, VMO1, SIRPB1, CHIT1, LAMC1, GM2A, LTF, UQCR10, CD200, PCYOX1, CFHR3, LGALS3, MANEA, HS3ST1, CALCA, GALNT15, DBH, NID1, SEMA6C, CDH23, GSTO1, FCGBP, HLA-A, CCL2, HLA-C, IL6R, CFHR2, NRN1L, ACE, COL18A1, ACP6, PLXDC2, CADM4, CST6, OAF, CD84, GALNT6, BTN2A1, LRG1, CHI3L1, RARRES2, CPB1, LRP11, SELL, SIGLEC14, OLFML3, GALC, MAN2B2, SFRP4, VWA7, NCAM2, PCDHB16, HLA-DRB5, PON1, CST4, PPIC, MRC1, IMPDH2, BMP7, PPIB, LAYN, ERAP2, FREM2, GPR37L1, FGFBP2, PROCR, MATN3, ST8SIA3, SNCG, CHST3, FDPS, LAMC3, AGA, LPA, KLK11, VNN1, PCMT1, SMPDL3A, NAGLU, AGT, SCN4B, DRAXIN, GSTP1, GAA, HLA-DRB1, GAL3ST4, NID2, DPP3, CPM, DSC3, SCUBE2, ABHD14A, LBP, EXT2, CTSH, APMAP, TGOLN2, LRP8, SHISA4, COLEC11

Column: 44477_2026_48_MOESM2_ESM.xlsx-Table_S3-Unnamed_11
Genes (856): NID1, BPI, POLR1H, CHI3L2, SELL, GPR88, HLA-DQB1, PAXX, HLA-B, C1QTNF3, AIP, CISD2, DPT, BCKDK, MEPCE, HP, NQO2, H2AC4, RNH1, FUT7, PELI3, H2AC16, CD33, AGT, CRELD1, PACS1, HLA-C, PTDSS2, ZKSCAN4, ATG14, SPOCK2, CFD, RBM14-RBM4, NRM, ZSCAN31, STAG3, ESD, COLQ, NCR3LG1, NEU1, GPC2, CTRL, CHIT1, DHX16, H2BC14, OR2B3, FCGR2B, SCGN, ZSCAN21, SIGLEC14, MANBA, ARL8A, DDR1, AMIGO3, SSH3, H2AC6, COL6A2, PCDHB11, VCAM1, KIFBP, SAPCD2, RASGRF1, CST9, DPP7, NKAPL, PCDHB14, MARVELD3, CENPT, ADIRF, PGM1, AIF1L, RHOA, OR10C1, IER3, ZFP57, GPX6, EGFL8, CLEC11A, LDB3, LILRA2, GALNT15, PPP1R35, EDIL3, APOC1, SAP30, RPUSD1, ZSCAN26, STC1, PCSK9, EIF1AD, HLA-F, OR5V1, VASN, PAPLN, SLC38A10, ZNF3, YTHDF3, TRIM10, OR2B6, SLC36A3, CCHCR1, LILRB4, PCDHGA9, TAP1, MORF4L1, TAP2, H4C3, RANBP10, PCMT1, IL1RAP, LNPEP, TSGA10IP, KLK10, HMGCL, PTPRCAP, LY6G5B, TRIM26, ZMAT5, HACL1, KCNJ11, DAG1, GABBR1, SEMA6C, PCDHGC5, AKIP1, MUCL3, BAZ2B, LAMC2, SRGN, GPR37L1, FDFT1, SERPINF1, DNASE2B, RIPK1, SLC9B2, ADAMTSL4, CYP21A2, OR2B2, LAMC3, OR2W1, BTN2A1, MRC1, NELFE, H1-1, PRSS16, EHMT2, GPNMB, RBM6, TRIM29, EFEMP2, MYH7B, OR14J1, FAM25A, C2, PMFBP1, PCDHGA12, TOMM7, RHOBTB2, POU2F3, ACSS2, GRK4, DRAP1, GAL3ST4, SLITRK6, NUCB2, PCDHGA8, CFH, HLA-DQA2, SLC75A1, GABPB2, HFE, IHO1, PPP1R10, ATP6V0A1, MCM7, SPTBN2, LAMA4, HLA-DRB5, RBM25, TSNAXIP1, TRIM15, BTNL2, MBLAC1, CAST, VHL, MICB, UQCC1, TMPRSS5, GAA, B4GALT6, PRDM6, H4C4, CDSN, H1-5, SIK2, RALY, SIRPG, ATAT1, AHNAK2, HAUS8, CLIC3, CORO1B, ENTPD6, PLD4, CD302, RAET1E, KLK7, MARCHF7, NPDC1, BACE2, MAN2B2, WFIKKN2, TARS2, PLEKHA7, C6orf15, FBXL3, SCUBE2, CFHR3, EXTL1, AGA, CARMIL1, TRIM31, FCRLA, CST6, CLN5, H2BC17, F10, BRK1, CRB1, PRG4, POM121L2, H2AC12, ERAP2, C11orf16, IP6K1, PCDHGA7, OR12D2, TXNL4B, SNX2, H3C2, GNG5, LTA, FCGR3B, ZP2, GSTT2B, MLLT11, TARM1, UBE2D3, RPL11, PCID2, IPO9, MRPL11, C1orf56, HTT, DEFB1, ABCC8, PITPNM1, PDC, PCDHGA2, POU5F1, LOC105375107, PES1, PCDHB6, ADD1, BTG4, COPS6, ZKSCAN8, VARS1, FLOT1, H2BC15, FGFBP2, GNL1, SURF6, BTN3A3, PRRT3, DDAH2, BBS1, MAD2L2, RBM4B, FAM20C, NT5DC3, KCNT2, DENND2B, TRH, TCN2, IRGQ, TAF6, ZNF346, LY6G6F, DMXL2, C16orf89, ZW10, TSBP1, THBS4, PCDHGB4, OR2H1, LRP8, FBXO34, NPAS4, ABO, FCGR3A, TDRD10, REPIN1, PHACTR2, TCF19, HTR2A, CD200, CDCP1, PIGU, ZNF165, SERPINF2, DDX56, RTP3, SHE, MPIG6B, RBM14, IL17RC, H3C3, LGALS3, CLUL1, CABP4, ECM1, SIRPB1, HCN3, FKBPL, ACE, CD109, HSPA1B, NPC1L1, ZSCAN12, PSKH1, GPANK1, DLGAP4, CTSC, FCGR2C, CELA1, PCDHGB6, HRAS, CNTN2, FCGR2A, HLA-DPA1, AGPAT1, ZDHHC24, PCDHA1, CPM, BORCS5, CLIC1, SLC16A6, FDPS, TCF7L1, SYNDIG1, RPS13, BSN, CADM4, CST1, CALCA, LSM2, H2BC5, RELL2, MFN2, OGDH, VNN1, H1-6, SLC19A1, PTGS2, H4C12, HLA-DQB2, CNDP1, ZKSCAN1, SLC9B1, OAF, SLC17A3, MMP12, SEC14L5, MRPS21, TTR, ASIP, MED16, C11orf68, ACKR2, NUTF2, VSX1, FREM2, SLC17A4, FANCD2OS, HLA-G, NRN1L, PCDHB7, LBP, ADAR, TNXB, HTR3B, OLFML3, RMDN1, CATSPER1, AP4M1, ALG9, PIK3C2A, CDHR4, MXD3, GINM1, PPP1R18, SSX2IP, HRG, HLA-DQA1, MMRN2, OBP2A, SLC17A1, ZBTB41, CFHR4, RARRES2, LAMTOR4, CFHR1, ATP6V1G2, COL18A1, CLDN25, PDGFRB, NCOA6, CNR2, PEBP4, DCBLD2, GGT7, TTPA, RETSAT, EDEM2, SRRM5, PPIC, FBXO24, ITCH, SFRP4, HPR, CETN1, FAM3B, NDUFAF8, PKLR, CPPED1, CDK2AP2, SMPDL3B, PSORS1C1, ADAT2, PLA2R1, H4C2, CST4, C1S, TNF, RNASE4, PLIN5, CTBS, PCDHB8, EXOSC7, FAM110D, H4C8, HSPA1L, AGER, ACY3, FGFR4, CST3, PEX3, TP53INP2, FGFBP1, CUL4A, TM4SF5, GLT8D2, MYCBP2, ZCWPW1, NCAM2, SEC11C, H4C13, H2AC11, PHF20, ABT1, NFKBIL1, ZSCAN16, DSC1, GSS, HORMAD1, TRIM39-RPP21, ZNF775, ZKSCAN3, LCN1, RIN1, AZGP1, UQCC6, CABP2, ZBTB12, MSLN, PCDHB9, SAPCD1, LILRB1, BIN2, TRIM27, TPR, RNF5, MUC21, FTCD, SEMA6B, BAG6, COG2, HLA-DRB1, YEATS4, GM2A, DPP3, MON1A, LYZ, H3C12, PPIL4, SDHC, ANKRD28, HMGB2, SART1, GPX1, ZSCAN9, HSPA6, PILRB, PCDHGB7, PSMB9, SIGLEC5, PCDHGA11, LAYN, ABCF1, LST1, TDG, KAT8, MDC1, LRRC56, SCAND3, CNBD2, GCH1, MAS1L, LILRA1, GALNT7, CFHR5, DHX38, ZNF184, ZNF576, GLDN, TOB1, CDC42SE1, TAAR1, SLC44A4, EMILIN2, CSNK2B, CHST3, MMP3, EPDR1, AMT, NECTIN2, CARMIL2, PPP2R1B, GSTP1, LRRC2, PBX2, HLA-DOB, ADAM28, CNPY4, EDC4, H1-2, NUP42, ZNF391, GALE, CCS, CTSH, PCDHB2, CHMP4B, PROZ, TUBB, BTN3A1, WWP1, VMO1, TGOLN2, CPAMD8, TRIM39, PCDHGA3, APH1A, SCRG1, NANP, H4C11, ENTPD2, HLA-DMB, RAET1G, PITHD1, GPX5, SLC4A8, ACTR3C, UAP1L1, DSG2, HSP90B1, PFN3, PPT2, ATF6B, ANG, IL6R, PCDHB15, USP4, GALC, WHR1, TMEM81, PLXNB2, TRIM63, ZSCAN23, PSMB8, GPR152, MST1, IGF2BP3, H2AC15, HMGN4, GTF2H4, NSD1, ACSS1, TAF7, OR2H2, SOCS4, LRP11, OR12D3, LRRC61, GLUD1, LATS1, NYAP1, AGFG2, ACTN3, NCMAP, HLA-DRA, CPVL, CDCA4, SLC30A2, BMP7, TRAPPC14, R3HDM4, ZFYVE1, PCDHB10, SPON2, H2AC1, MAPK1IP1L, HAS1, HMCN1, TBX10, PILRA, F12, PON1, CFHR2, MMP24, XKR8, OBP2B, HLA-A, CARNS1, FUCA1, CST7, SNX24, F13B, SACK1C, CPB1, PCDHGB1, DDX39B, PPP1R11, LAMC1, DEFA6, GALNT6, SCAND1, PGBD1, CPSF6, AHCY, MANEA, FUCA2, LY6G5C, ACP6, PARP3, GPSM3, BTN3A2, AHSG, NID2, PCDHGB3, PSORS1C2, H2BC13, DXO, BTD, CCDC40, MICA, MCCD1, NUDT8, HPS5, TMEM134, PCDHGA10, ELANE, MALSU1, ZNF322, NOP14, DEFB115, DDT, H4C1, SERPINB9, CFB, UBD, PCDHB13, PCDHB1, SELE, MAN1B1, LY6G6D, APMAP, PRRC2A, H2BC12, MSH5, C1orf54, DSTYK, H2BC3, CDC14A, CPNE3, IRAK2, HLA-DOA, EIF2S2, COLEC11, GSTT2, GSTO1, BRD2, PROCR, RPRD2, ZDHHC3, NUAK2, PSEN1, GGH, SELP, LAPTM4A, RNF123, SCN4B, LIX1, BNIPL, NME8, RPF1, RPA2, CALCB, SLC9C1, ARAP3, RBM4, CTSB, APOE, BMPR1A, FCGBP, DLGAP5, LMNTD2, TRIM40, DBH, TCTA, PRSS8, SPATA1, C10orf105, SNCG, WDHD1, ELOA, SFTA2, HSPA1A, SLC17A2, MUC22, TGM4, POLD4, PCDHB5, GFOD2, MANSC1, CFAP126, TBPL2, CLEC3B, APEH, TMCC2, SOD3, SMPDL3A, MMP1, ABCA2, SIRPB2, BTN2A2, CTSF, LY75-CD302, SPDYE3, PCDHB16, MATN3, EMC3, DRAXIN, BTN1A1, PVRIG, GLTPD2, NCR3, HLA-E, HLA-DPB1, THAP11, H2AC14, SHLD2, PKD1L3, ZNF311, GDF5, VKORC1, ODR4, SLC35E4, TRIM38, DHODH, CAPN9, PCDHGC3, NINL, NICN1, GPR65, NDUFV1, FANCD2, INSC, NTAN1, RNF39, TOMM40, CCDC87, SIRPA, PRRT1, LTF, NKAIN3, NOTCH4, RBBP5, LRG1, ABHD16A, AIF1, KCNK10, PGA3, PCDHB3, ST8SIA3, TMED4, RPS6KB2, H3C11, HOATZ, PRPF3, PRKAR1A, OR2J2, ASPM, LPA, TBC1D16, CHI3L1, PCDHB12, LUC7L3, UBE2Q1, NUP43, SH3BP2, DIAPH1, BANF1, KATNA1, APOM, SERPINB6, ZNF428, LRFN4, TMEM236, PAMR1, BST1, SIRPD, MMP13, CDX1, VWA7, GJC3, TRPC4AP, KLHL7, LY75, DUSP18, VARS2, ERAP1, HLA-DMA, CIART, TAT

Column: 44477_2026_48_MOESM2_ESM.xlsx-Table_S4-Table_S4_Genetic_risk_loci_for_Alzheimer_s_disease_that_also_associate_with_CSF_protein_levels
Genes (9): HLA-DRB1, HS3ST1, MST1, CD33, IL6R, CTSH, CCL2, FCGR2A, MMP3

Column: 44477_2026_48_MOESM2_ESM.xlsx-Table_S6-Table_S6_List_of_all_genome-wide_significant_P_5e-8_CSF_pQTLs_in_EMIF-AD_MBD_study_5_530_SNPs
Genes (75): PDGFRB, WFIKKN2, C4A, CFD, CNTN2, BTD, PPIB, MMRN2, IL1RAP, SIRPA, C1S, SIRPB1, HP, SOD3, NAGLU, CTSB, CFHR1, GALNT15, SIGLEC14, CTSS, FUCA1, SELL, MRC1, PCYOX1, CFHR2, KLK11, PON1, PCMT1, CFHR3, PROCR, NUCB2, MST1, CRELD1, HRG, ERAP1, DPP7, PEBP4, CPVL, LYZ, PROZ, SMPDL3A, PRG4, AHSG, FCGR3B, GPNMB, CD109, CLUL1, FCGR3A, CHI3L1, MSLN, RARRES2, CD200, CLEC3B, CTSH, NID1, FUCA2, GGH, CST6, CTSC, BST1, LBP, FCGR2A, OAF, PLD4, RNASE4, F12, FCGBP, LTF, VNN1, MAN2B2, GSTP1, HSP90B1, MANBA, PLXDC2, ZP2

Column: 44477_2026_48_MOESM2_ESM.xlsx-Table_S7-Unnamed_4
Genes (148): C16orf89, PDGFRB, IL1RAP, ERAP1, MANBA, LAMC1, PLXNB2, FAM20C, SRGN, MMRN2, OLFML3, F12, SPON2, CFHR1, CTSC, GSTP1, VASN, PGM1, EMILIN2, CHI3L1, C4A, LRG1, AGT, CD109, NUCB2, SMPDL3B, DSC3, CST3, SELL, MAN2B2, LAMB1, GAA, VCAM1, MST1, GPNMB, LILRA2, GALNT6, TGOLN2, PPIC, CTSH, LYZ, SCG3, PLXDC2, ZP2, PAPLN, ACE, THBS4, PROZ, C1S, SAA1, CLEC11A, GSTO1, MRC1, RARRES2, SCRG1, CFHR2, GPR37L1, NID2, SIGLEC14, CTBS, MANSC1, MSLN, SIRPB1, LGALS3, LBP, FUCA1, KLK11, CLUL1, HRG, C1QTNF3, PPIB, AGA, CLN5, LRP8, HP, CNDP1, SOD3, FUCA2, CD200, CTSF, NID1, NAGLU, SEMA6C, ECM1, BTD, SIRPA, COL6A2, PCMT1, FCGBP, GSS, LTF, EXT2, PRG4, TCN2, PROCR, OAF, LAMA4, FCGR3B, GM2A, SNCG, ABHD14A, SFRP4, PEBP4, SCUBE2, BST1, CTSB, ST8SIA3, PILRA, VCAN, AHSG, NCMAP, CFHR3, CST6, SCN4B, COL18A1, WFIKKN2, PON1, RNASE4, NCAM2, GGH, CPB1, FCGR3A, DPP7, SERPINF1, CPVL, PLD4, CHIT1, HSP90B1, CTSS, CLEC3B, CRELD1, KLK7, CPAMD8, SLC38A10, VNN1, LAMA2, FCGR2A, CFD, PCYOX1, GALNT15, DPT, SMPDL3A, CHI3L2, LRP11, SHISA4, VMO1, CADM4, CNTN2

Column: 44477_2026_48_MOESM2_ESM.xlsx-Table_S8-Unnamed_5
Genes (85): ECM1, HAPLN1, LRP8, MMP3, HLA-C, TNFRSF8, AGT, CTSC, CTSH, SIRPA, LGALS3, ESD, CNDP1, CD33, CHIT1, CD84, PDGFRB, KLK11, HP, NID1, MST1, ST3GAL6, PCSK9, OAF, LILRA2, GPNMB, TMPRSS5, LAMC2, CD200, CPB1, CRELD1, ADAM28, FCGR3A, COLEC11, PPIC, SIGLEC14, WFIKKN2, IL6R, DPT, ACE, CNTN2, GSTP1, CTSS, CCL2, SPON2, C1S, ERAP1, CST6, LTF, THBS4, SELL, VCAM1, SIRPB1, CPPED1, LYZ, SAA1, LBP, CTSF, SMPDL3A, ACP6, RARRES2, BST1, ABO, LY75, ERAP2, COL6A2, HSP90B1, CHI3L1, COL18A1, CTSB, C1QTNF3, FAM20C, NQO2, PGM1, PROCR, HRG, IL1RAP, NID2, PILRA, AHSG, CD109, BTD, DPP7, LAYN, FAM3B

Column: 44477_2026_48_MOESM2_ESM.xlsx-Table_S8-Unnamed_7
Genes (98): TOB1, LAYN, CTSH, GSTP1, CHIT1, AGT, LAMC2, CPB1, IL6R, NID2, PACS1, CST6, ACP6, CDX1, DHODH, C1QTNF3, SMPDL3A, COL6A2, HSP90B1, LYZ, VCAM1, PDGFRB, SPON2, SIGLEC14, ADAM28, EMC3, LY75, LTF, PGM1, BST1, NQO2, SELL, BSN, KLK10, COL18A1, HLA-DQA1, SIRPB1, CTSC, MFN2, CD109, CHI3L1, DPT, GPNMB, PILRA, WDHD1, ANKRD28, SIRPA, ERAP2, THBS4, LBP, MARVELD3, TARS2, CNDP1, DSTYK, C1S, HPS5, RARRES2, RHOA, CD33, HP, CD200, DHX38, HORMAD1, ABO, TSGA10IP, PCSK9, HRG, NID1, PROCR, IL1RAP, HLA-C, CNTN2, ACKR2, EDIL3, ESD, SELP, MMP3, ACE, FAM3B, AHSG, TMPRSS5, ACTN3, LILRA2, WFIKKN2, DPP7, CPPED1, FCGR3A, LGALS3, OAF, CAST, ERAP1, DLGAP5, FAM20C, CTSB, DCBLD2, COLEC11, LRP8, PPIC

Column: 44477_2026_48_MOESM2_ESM.xlsx-Table_S9-Unnamed_5
Genes (41): HRG, CTSF, TNFRSF8, ECM1, FAM3B, CST6, GPNMB, LGALS3, CD33, IL1RAP, SMPDL3A, PILRA, PCSK9, ACP6, NID2, SIGLEC14, COL6A2, CTSS, IL6R, LBP, LAMC2, RARRES2, ESD, SAA1, DPT, HAPLN1, CNTN2, LAYN, ADAM28, MST1, HSP90B1, CCL2, FCGR3A, HP, CRELD1, BST1, PDGFRB, GSTP1, CHI3L1, SELL, CHIT1

Column: 44477_2026_48_MOESM2_ESM.xlsx-Table_S9-Unnamed_7
Genes (46): FAM3B, SIGLEC14, TSGA10IP, COL6A2, WDHD1, IL1RAP, SELP, PILRA, GSTP1, HRG, RARRES2, CST6, BSN, SELL, FCGR3A, IL6R, RHOA, ACP6, GPNMB, ACTN3, MFN2, ADAM28, LGALS3, PDGFRB, EDIL3, PCSK9, NID2, ACKR2, DLGAP5, SMPDL3A, HORMAD1, HSP90B1, LAMC2, DSTYK, DPT, CHI3L1, CD33, HPS5, BST1, LBP, CHIT1, LAYN, HP, ESD, EMC3, TARS2

Column: 44477_2026_48_MOESM2_ESM.xlsx-Table_S9-Unnamed_19
Genes (40): FAM3B, WDHD1, GPNMB, BST1, HSP90B1, FCGR3A, LBP, HRG, HORMAD1, PCSK9, GSTP1, DLGAP5, LAMC2, IL1RAP, RHOA, TARS2, ACKR2, CST6, MFN2, SELL, HPS5, CHIT1, ACTN3, LAYN, CHI3L1, CD33, NID2, COL6A2, ESD, PILRA, BSN, TSGA10IP, IL6R, PDGFRB, ACP6, SMPDL3A, ADAM28, LGALS3, SELP, DPT

Column: 44477_2026_48_MOESM2_ESM.xlsx-Table_S10-Unnamed_1
Genes (204): MANSC1, EXTL1, CLUL1, CPVL, CADM4, MATN3, C4A, CTSC, CFHR2, CLEC3B, BTD, PROZ, SCG3, PCSK9, PCDHB16, PRG4, CALCA, MMP3, OSCAR, SCUBE2, NCAM2, VASN, AHSG, PLXDC2, LAMC2, LAMA4, GAA, GALC, CHIT1, TMED4, C1QTNF3, CFD, TGOLN2, PAPLN, CD84, LBP, GALNT15, PRSS8, GSTO1, FUCA1, PROCR, RMDN1, FCGBP, SOD3, DBH, DRAXIN, DPP7, DEFB1, CPM, APMAP, SFRP4, CPB1, DSC3, FCGR3A, HLA-DRB5, MST1, PPIC, CHI3L2, KLK11, SIGLEC14, FCGR3B, PAMR1, ADD1, LRP11, C16orf89, RARRES2, SCN4B, FGFR4, MMRN2, CLN5, PCYOX1, VCAN, CTSB, FGFBP2, EMILIN2, ST8SIA3, OLFML3, PEBP4, ENTPD6, SMPDL3A, ZP2, GM2A, LAYN, CDH23, CST4, DDT, ACP6, DPT, ACE, HSP90B1, COL11A2, GRP, GAL3ST4, COLEC11, LRP8, SPON2, ECM1, CNDP1, HLA-DRB1, AGT, CNTN2, MANBA, TCN2, CD33, WFIKKN2, CTSS, LTF, THBS4, HLA-A, MSLN, LAMC3, SNCG, PDGFRB, FAM20C, SMPDL3B, HAPLN1, CPAMD8, ERAP2, AGA, IMPDH2, IL1RAP, ESD, NRN1L, SERPINF1, PGM1, CCL2, FAM3B, CHI3L1, GGH, KLK7, PCDHGB7, LYZ, LILRA2, SLC38A10, CD200, HLA-DPB1, NCMAP, CST3, CRELD1, HS3ST1, HLA-B, COL6A2, CPPED1, FREM2, CTSF, ARSG, NUCB2, IL6R, CTBS, HRG, FCGR2A, GALNT6, BMP7, NID2, GPR37L1, CHST3, LAMB1, SHISA4, ST3GAL6, SELL, MRC1, EXT2, LAMC1, NAGLU, LY75, CFHR3, SIRPB1, NQO2, CTSH, RNH1, ERAP1, TMPRSS5, MAN2B2, MANEA, OAF, SCRG1, GPNMB, HLA-C, TNFRSF8, VNN1, IFI6, SEMA6C, RNASE4, SLITRK6, SIRPA, VMO1, PGA4, F12, SRGN, PLD4, BST1, LAMA2, NID1, ABO, OBP2A, CD109, FUCA2, COL18A1, VCAM1, PPIB, HLA-DPA1, LPA, SAA1, LRG1

Column: 44477_2026_48_MOESM2_ESM.xlsx-Table_S11-Unnamed_9
Genes (89): LINGO3, LINGO2, PSMA2, SOD3, PRADC1, HEG1, IGF2, RAB4A, LYPD6, FBLN5, GPC1, RETREG2, KRT10, TALDO1, SYT7, NID1, CEMIP, REEP2, ITGB4, VWC2L, GOT1, HSPA5, PPIC, TIE1, CEL, ALDOA, CPLX2, CFAP210, MPZ, STAB1, FAT2, CDH11, CD81, TGM3, SCARF1, IGFBP2, PSAT1, BASP1, NOTCH2, ST6GALNAC1, HAVCR2, LRP1, RARRES2, NTNG1, NBL1, RDX, GDF15, SIAE, MDH1, PLOD2, PDGFA, PARK7, SEMA3D, CRELD1, AQP4, HBD, PROCR, LAMTOR3, GLRX, SPINK2, LAMP1, SGCE, SERPINA3, HLA-E, PGRMC1, SCUBE3, TMEFF2, COL6A2, TMEFF1, TNFRSF21, PODXL2, S100A6, TRHDE, PTPRK, HK1, LAIR1, CELSR3, GPC4, GPR180, CDH18, CX3CL1, SYN1, MFSD6, CD83, REEP6, CD44, SYT1, UBE2N, PGM1

Column: 44477_2026_48_MOESM2_ESM.xlsx-Table_S12-Unnamed_9
Genes (55): SYT7, S100A6, ALDOA, FAT2, TRHDE, MPZ, PGM1, MDH1, RARRES2, ST6GALNAC1, PARK7, NBL1, GLRX, HSPA5, KRT10, CD81, TNFRSF21, CD44, CEMIP, GOT1, HEG1, NID1, TALDO1, BASP1, LAMP1, HAVCR2, PDGFA, IGFBP2, CRELD1, GPC4, SYT1, CEL, SERPINA3, NOTCH2, PGRMC1, PROCR, SIAE, SGCE, PODXL2, SOD3, PTPRK, FBLN5, PSAT1, CDH11, CDH18, PPIC, LAIR1, IGF2, TMEFF1, NTNG1, TIE1, COL6A2, HBD, GPC1, LRP1
